Paper: PMC3351460
Source: Rummagene, which extracts columns of genes from supplementary tables. Genes are given as human symbols even where the study used another organism, and not in the table's order.

Column: pone.0036697.s011.xlsx-Sheet1-Gene
Caption: number of modestly differentially regulated genes (400 genes, p<10−70) between corrected and uncorrected cells (**Dataset S1**)  Top 400 hits from RNA-seq experiment. GFP+ and GFP- refers to cells after treating with oligo F5-17.(XLSX)  Click here for additional data file
Genes (247): ACLY, ACTB, ADGRG1, AKAP9, ALDOA, ALPP, ANKRD11, ARF1, ARF3, ARHGEF18, ARPC4, ASS1, ATP2B1, ATP5MC3, ATP5PO, ATRX, BACC1, BAZ1B, BBX, BSG, CALR, CALU, CBX3, CCDC25, CCT4, CCT7, CD63, CDKN1A, CENPF, CHD4, CHTOP, CIMIP2A, CLSPN, COPA, COPG1, COX7A2L, CPNE1, CSRP1, CTSD, CTSZ, DDB1, DDX21, DDX27, DDX46, DEK, DHCR7, DNAJC2, DNAJC21, DUSP1, DYNC1H1, DYNLL1, EBP, ECI1, EDARADD, EDF1, EEF2, EIF1, EIF2S2, EIF3J, EIF4A1, EIF4G2, EIF4H, EIF5A, EIF5B, ENO1, EPRS1, ERGIC1, FASN, FDPS, FLNA, FSCN1, FTH1, FUS, GAPDH, GHITM, GOLGA2, GOLGA4, GOLGB1, GPATCH4, GPI, H4C3, HMGA1, HSP90AA1, HSP90B1, HSPA8, HYPK, IL32, IRS2, JUP, KCP, KDM5A, KIF5B, KNOP1, KRT80, KTN1, LARP7, LASP1, LRRFIP1, LUC7L3, LYAR, MAGED2, MAN1A2, MAP7D3, MDH2, MESD, METAP2, MRPS15, MRPS5, MSN, MT-ATP6, MT-CO1, MT-CO2, MT-CYB, MT-ND1, MT-ND2, MT-ND3, MT-ND4, MT-ND4L, MT-ND5, MT-ND6, MTDH, NAP1L1, NDUFB4, NDUFB9, NDUFC2, NDUFS6, NFKB2, NOSIP, NUCKS1, NUP188, OAS3, P2RY11, PABPC1, PEA15, PGK1, PHIP, PKM, PLEC, PLSCR3, POLR2A, PPIA, PPIG, PQBP1, PRDX5, PRDX6, PRORP, PRPF40A, PRPF8, PRRC2C, PSIP1, PSMA6, PSMA7, PSMB3, PSMB4, PSMD7, PTMS, PTP4A2, PYCR1, RAC1, RBM12, RBM25, RDH11, RDX, RHOB, RIOK1, RLIM, RNASEK, RPL10, RPL10A, RPL11, RPL12, RPL13, RPL14, RPL15, RPL17, RPL21, RPL26, RPL27A, RPL29, RPL32, RPL35, RPL37, RPL41, RPL7, RPLP1, RPLP2, RPN1, RPN2, RPS14, RPS15A, RPS16, RPS19, RPS2, RPS24, RPS26, RPS27A, RPS4X, RPS6, RPS8, RSF1, SCAF11, SCD, SEC62, SLC25A5, SLC3A2, SLTM, SMARCC1, SMC3, SMC4, SND1, SNRNP48, SNRPA, SNX22, SOD1, SON, SPINK5, SPOP, SQSTM1, SRPK2, SRSF11, SSRP1, SURF4, TAF1D, TAX1BP1, THOC2, TIMP1, TM4SF1, TMEM214, TMSB10, TMSB4X, TOP1, TOP2A, TPP1, TPR, TRAF7, TRIM33, TTC3, TTF1, TUBA1B, UBA1, UBXN4, UPF3B, VPS72, WBP2, YWHAB, ZCRB1, ZNF90
